Paper: PMC13394563
Source: Rummagene, which extracts columns of genes from supplementary tables. Genes are given as human symbols even where the study used another organism, and not in the table's order.

Column: v1.xml-TABLE_1-Gene
Genes (42): MFSD8, NEU1, ASAH1, RAPGEF2, TPP1, PRICKLE1, MECP2, CERS1, SAMD12, MARCHF6, DYNC1H1, CACNA2D2, AFG3L2, SCARB2, NAXE, STUB1, SACS, CHD2, CLN3, ALG10, STARD7, GOSR2, CTSD, CLN5, CTSF, KCTD7, SEMA6B, TK2, POLG, GBA1, DNAJC5, DHDDS, KCNC1, CSTB, HTT, NUS1, YEATS2, ATP13A2, GRN, CLN6, RAI1, CLN8
